Paper: PMC9357028 (part 1 of 2)
Gene lists read by software from the paper's tables and supplementary files (Rummagene). Names were converted to human gene symbols, whatever the organism studied; row order is not kept.

Column: 41467_2022_32383_MOESM4_ESM.xlsx-MFG_related_genes-gene_symbol
Caption: extracted genes with enhanced expression in the BG region (see “Methods” and Supplementary Data **1**)  Supplementary Data 1
Genes (978): EHD3, SPAG16, SLCO1C1, VSTM2L, RHOBTB2, CPNE5, AKAP5, DIO3, NCALD, DGAT2, EGR2, SLC35F1, SHISA9, ZNF831, LINGO2, ARPP21, FGF18, DLGAP1, MCOLN1, CHRM1, LRRC73, PKIG, CDC6, HRK, GPR6, KIRREL2, SHC3, GLRA3, RTN4RL2, ACOT4, ELL2, HTR2A, C1QL2, SOWAHA, KALRN, WIF1, EGFL7, TIAM2, MFGE8, GFRA2, HES6, MYT1L, KCNB2, GRIK3, GALR1, SLC39A10, HIVEP1, KCNV1, TMEM200A, POC1A, LNX1, SEMA5B, EPHX4, CCL28, TRIM17, BEND5, RTN2, HCN1, CHRD, AHNAK2, COL23A1, SVOP, NEDD9, SYDE2, PDE8B, MET, CA10, TNNT3, DGKB, KCNH7, ELANE, SMAD3, MGAT4C, OAF, CAMKV, CAMKK2, EHBP1L1, EXD3, KIAA1217, RANGAP1, NEURL3, RTN4R, ZNF385B, CAMTA2, CCDC24, MPPED1, KITLG, NRGN, KLHDC3, NPY2R, LRRC7, TIPE3, RPRML, PDZRN3, SYT10, CRYBB1, TSTD1, ZMAT4, KCNMA1, HAPLN4, TIPE1, NPPA, FHL2, IPCEF1, BDNF, SPDEF, SCN2B, PRKAR1B, ZNF48, CSGALNACT1, LHX2, MYOM2, SLCO2A1, GPM6A, TEX29, GABRA4, SCARA5, RASSF5, OR2L3, STYK1, CRH, SYTL2, OCA2, NECAB2, MYBPC2, PPP1R37, VIP, C2orf80, KCNJ6, SPINK2, SLC26A4, PTPN5, TNFRSF11A, WDR24, ST6GALNAC5, NTN4, TPM3, ATOH7, LHPP, KCNJ3, KCNJ9, UBE2QL1, LRRC38, ADCY1, PHACTR1, PITPNM2, KRT17, PLXNA1, GABRB2, OSBPL1A, LRFN1, BBLN, PRICKLE1, HTR4, RXFP1, B9D1, SIRPB1, EFNB2, RMI2, BMPER, CHRM2, LINGO1, PDE10A, MYBPHL, LRRC4, CLSTN2, PTGS2, ENSA, VSTM2A, RLBP1, MAST3, NGB, NRSN1, SEMA4F, KLF10, COX7A1, CASQ1, GNA14, TSHZ3, TRAM2, SLIT1, CPNE7, FAM162B, PTPN3, SLC35D4, STK32C, SPTBN5, LRRK1, GABRG3, RASL11B, KCNS2, HERC6, NOL4, NAGPA, NARF, CYP26A1, KCNN2, MYB, MAL2, LZTS1, CORT, KLK7, LTK, CTNNAL1, COL5A3, EXTL1, SFRP2, CHL1, NIPAL2, DGKA, MAST4, RSPO2, MEIS3, ARHGEF25, ADRA1B, SHD, CYP46A1, UPP2, PDE2A, EMX1, ID2, LCE3C, NELL1, GPR20, CACNG3, GALNTL5, B3GALT2, CUX2, LRRC8B, MYBPC1, MEF2C, SEC24D, CCNA1, LRRC4C, TNNT2, APEH, USP43, P2RX6, STAC2, ACTN2, KLK5, VIPR1, PCDH20, EPB41L4B, CHML, ANKRD33B, CHN1, CCNYL1, FAM217B, BAP1, PKP3, TAMALIN, RGS12, EPHB6, IGF1, KHDRBS3, HOPX, ZBBX, ARF3, SATB1, SSTR2, RTN4RL1, FAM131A, IL12RB2, ADAM11, AGMAT, BMP8B, CBLN4, CPNE4, WNT10B, CNIH3, LRRC2, CABP1, COL19A1, HLF, LY6D, RIIAD1, LHX6, CHAF1A, TAGLN3, SUSD5, YJEFN3, KCNQ2, DIO2, EMX2, AGRN, MCHR1, DIRAS1, NEUROD6, NPY5R, HDAC9, GABRA1, CRTAC1, ASB2, BID, FBXL16, SMYD2, GGN, ARC, RNF123, ARK2C, LRRTM4, ABTB1, EMID1, OTX1, NCS1, TRPV2, NUDT4, DBNDD1, AP4S1, FUT9, PPL, RFTN1, GRM5, GRIN1, BAIAP2L2, MYO15A, SERPINI1, CRYBB2, RASGRF2, KRT14, TAF6, SLC39A12, RASD1, ARNT2, HGF, ELAVL4, RASL10A, PRDM2, CDH10, HBQ1, MRTFB, PEX5L, LMO7, ASPNAT, RND1, KIF17, RORB, HOOK2, BCL11A, RANBP3L, C1orf115, FILIP1L, LY6H, DUSP2, MMP17, LIMK1, FBXL15, SYT1, CAMK1D, FBXW9, EGR1, GABBR2, DNAJC5G, RASAL1, CNTN3, STARD5, PSD, DYDC2, NGEF, GAST, RGS4, SYNGR1, CABYR, RHCG, KCNG1, SDR16C5, POU6F2, RTKN2, HTR1E, PDE4C, TOX, GNA15, CNN1, PCDH7, FREM3, IGSF21, PNLDC1, TBR1, EPHA4, SOWAHB, EPHA5, CCDC68, SLC8A2, UNC5D, ATP4A, KCNMB4, CLXN, GPRIN1, GABRD, FMN1, CHST15, GRB14, OPN3, GNB4, KHK, ICAM5, PGAM5, AACS, SOX5, XKR4, RBP4, SOX6, WIPF2, ADCY2, NT5DC3, BCL11B, SHROOM3, CTXN3, PARM1, FKBPL, NICN1, HGD, ARPP19, NTNG1, SLC22A9, CPNE9, KCNN1, EFNA3, OXR1, BICC1, CREG2, CYP26B1, TPBG, TMEM233, FBXO40, SEMA3A, PTTG2, GAP43, NPHS1, DRD1, RIMS3, PDP1, FAM47E, CACNG6, FAM81A, CAMK1, VILL, ECM1, LRATD1, CCK, SYT17, KCNIP3, KMO, MYO1B, WNT10A, RASGRP1, SNTB2, SNCA, NEURL1B, FABP3, ABR, PAPSS2, VIT, KCTD1, RARB, PCDH10, TMEM54, RAB40C, KHDC1, GRIN3A, DAPK1, HTR1F, BATF3, TAFA1, PHLDB2, FZD8, MICAL2, OLFM1, FLRT3, SCN3B, CACNB3, PLEKHA2, FRAS1, TESPA1, FADS3, KIF5A, SDK1, NELL2, GDA, LAMB3, KCNH3, SDK2, ST6GAL2, KCNAB3, HSPB3, STOML1, CX3CL1, SSX2IP, FOSB, EPN3, HYAL3, TTC9B, MAEL, RPH3A, MADCAM1, HRH1, PRMT8, RHEBL1, ANKRD34A, RAPGEF4, NMU, FEZF2, PGBD5, KCNS1, LRRC14, NPM2, PIK3CD, INF2, ELFN2, EGR3, PRR7, AP1S1, ADTRP, GAL, OVOL2, RTP1, ACTN1, ANKRD30B, PHLDA2, SBNO2, GLT8D2, PDE4A, CCN1, CDCA5, WDR86, OLFML2B, TXLNB, OR52K2, NUAK1, PLAAT5, RBM24, VIPR2, COL24A1, HOMER1, SLITRK5, TPK1, CRIP2, RFPL3, PRKCB, BMAL2, HECW1, NXPH2, CORO1A, TNFRSF14, DAPK3, ITPR1, PPP1R26, SST, CCDC3, TESC, SOSTDC1, CDH22, TRIM29, SYCE1, SLC67A1, CCKBR, CDC42EP3, DOC2A, AGBL4, ZDHHC22, RUNDC3A, STX1A, SLC6A7, TAC3, C3orf80, SYT5, SLC22A10, MAPK13, PPP1R14C, CRLF1, OSTN, CIDEA, KCNQ5, TCERG1L, ARL4D, PLK2, SPON2, STX19, TMIE, DCBLD1, DLX1, ARHGAP9, BEAN1, OPCML, PRDM8, OSBPL10, PSMG3, NRG3, DPP10, FMNL1, IER5L, KCNC3, PRSS3, SYT13, EFNB3, OR14I1, RASAL2, NPY1R, KCNB1, SERTM1, BAIAP3, CACNA2D3, MCHR2, SLC39A14, DENND3, IQGAP3, SSTR1, AK5, SYT16, SLC30A3, CSMD1, ARHGAP10, SYNPO2, RSPH3, SOHLH1, CYRIA, GRIN2B, DUSP19, STAT4, TUBA4A, MORN3, KCNJ4, THEMIS, SKIDA1, MYO5B, CDKL1, MGAT5B, SNCB, SLC45A4, KCNMB2, GNG3, GLDC, CD52, SLC25A44, ADCYAP1, ADRB1, NETO1, PI4KA, MAPK11, CHRNA7, SERPINF1, CACNB1, CXCL14, NDFIP2, SV2B, PICK1, ANXA11, NOS2, TAFA2, AHRR, ADAMTS10, ST3GAL1, CAMK2A, KCNJ8, TMEM59L, PRSS16, SATB2, ADAMTS8, MPND, TC2N, FOSL2, KCNF1, ANO3, ZNF727, PDXP, NECAB3, TRIM49, LUZP1, HS3ST2, VXN, CACNG8, ISLR2, CARTPT, NPTXR, THRB, SYNPO, ATRNL1, RBFOX3, ST8SIA5, B3GNT4, NPM3, ZDHHC23, ABHD12B, EFHD2, FAP, WNT7A, FAS, PRKG2, DUSP6, GPR26, SLIT2, LMO4, LCP2, GABRA5, CEP72, GMPPB, SLC29A1, CD163L1, LRTM2, SPRN, CA11, IL7R, VSNL1, R3HDM1, SH2D3C, PRKCG, NPFFR2, RGR, ABCC12, TYRO3, CALM1, VSTM1, NRN1, ZBTB16, PRKCE, RAB15, PELI3, RAB27B, RAP1GAP2, CRHBP, LSP1, E2F1, RPRM, AMIGO1, MOXD1, ADRA1D, LRFN2, SPARCL1, CADPS2, TMEM132B, LMO3, ASXL3, ITPKA, PKD2L1, TRHDE, IGFBP2, GCNT4, GLP2R, OLFM4, ASGR2, CHST1, SMIM43, OLFM3, ALPL, INKA2, NHSL3, PAK1, COL5A2, ISLR, BASP1, HAPLN1, CREB3L3, KREMEN2, FLRT2, PTTG1, PCDHGC5, ITGA9, PDZRN4, CALML3, FAM110C, TRIM36, CCND2, SLC44A5, DIRAS2, SPTSSB, CDH9, NEGR1, GALNT9, KCNH1, GNB1L, ZNF697, CACNA1I, ATP8B1, GULP1, NTSR1, TSPAN14, MFSD12, FOXG1, C1QL3, NECAB1, GUCA1B, CTXN1, TM6SF1, CDH13, CHRM3, ASS1, POPDC3, STMN1, KCNH5, ATCAY, HSD11B1L, STARD13, CD6, CREB3L1, TANC2, MAPK10, KCNC2, C11orf87, UNC13A, EPHA10, P2RX5, SLC39A4, COL12A1, MGLL, CHGA, ANKS1B, IER5, CALHM1, WFDC2, STEAP1, CDH8, PTK2B, FXYD7, CCDC9, ANTKMT, ZNF365, GAD1, SLC24A2, PTPRO, HDC, OSBPL3, RHO, PLCH1, CRYM, ETS2, CNTNAP2, CHD5, JOSD1, CBLN2, PKDCC, FXYD6, SH2D5, PHYHIP, NR2E1, AHSG, FES, PPP3R1, TMEM132D, CAMKK1, TOLLIP, BMAL1, KCNJ11, SYPL2, LSM11, CA7, FBXW7, NUDT14, CAMK1G, ATP2B1, DCLK1, SLN, F12, SLITRK1, NLK, CAP2, DLX2, LCN15, ARHGDIG, HS6ST3, PLCB1, CHSY3, KCNH4, CTNNA2, NPY, SCAI, TMEM200C, NDUFB3, CNR1, MDGA2, BAIAP2, TYRP1, NR4A3, PRSS35, ABHD8, OTUB2, MSX1, TRABD2A, ABRACL, ARHGAP32, KHDRBS2, TAC1, RGS6, NPAS2, ANKRD24, GRM2, DLGAP2, PGM2L1, TMEM196, PCDH8, PPP3CB, BTC, SLC12A8, TRAF3, STEAP2, DDN, C2CD4C, ENC1, MKX, NPTX2, BTBD8, TPST2, HTR5A, SYT7, FILIP1, PREP, PRICKLE2, MAFB, PKNOX2, EFNA5, NTRK2, SHANK1, TNNC2, HS3ST4, SORCS1, ZNF184, EPHA3, UNC5A, DGKZ, HTR3B, VWA3A, STAMBPL1, PIK3R1, PNOC, PDE6H, STAT6, RGS20, KDELR3, CCDC57, CCNO, ART3, NEUROD2, DPF1, PLA2G4A, NNMT, PLXND1, LDB2, PCSK1, VWC2L, TMEM132A, CPNE8, UBXN10, GPR22, NTNG2, GRIK1, KCTD16, MLIP, EIF4E1B, PTGER3, NPTX1, ARHGAP25, HRH2, GRIN2A, NKD2, KCNG3, FKBP1B, EGR4, HTR1A, KIF21B, NEUROD1, SLC17A7, MATK, GABRA2, MRAP2, TMEM169, KCNT2, SULF1, TMEM81, PVALB, CCDC85A, DCAF6, FBLN7, ADAMTS19, RHPN1, RIMBP2, CENPF, NPAS1, PTPRT

Column: 41467_2022_32383_MOESM4_ESM.xlsx-SCG_related_genes-gene_symbol
Caption: extracted genes with enhanced expression in the BG region (see “Methods” and Supplementary Data **1**)  Supplementary Data 1
Genes (973): EIF4H, KCNQ2, TOLLIP, FILIP1, PDE8B, GNAI2, INKA2, SH3GLB2, SLC1A6, MYH7, CX3CL1, RASL10A, NECAB2, PDRG1, GCNT4, SEMA4D, KCNMB4, NTSR2, NTNG2, LRRC7, LRP4, CLDN10, FAP, ZFP64, SMARCD3, CA11, MBOAT7, PNPLA3, TREM2, SH2D5, CCNO, LRRC73, PDZRN3, GAP43, NPY5R, ST6GALNAC5, MRFAP1, SLC8A2, HERC5, SCGN, NECAB1, RFTN1, TOX3, KIF1C, AGBL4, PI16, NT5DC3, TBC1D26, VIT, DDRGK1, LRTM2, NCALD, MPPED1, CD86, SPATA20, GPAA1, PRKD2, CSPG4, TAMALIN, CHID1, LYRM2, RBBP6, RPS2, RTN4RL1, CRIP2, KLRC2, PITHD1, TRIP6, SLC39A4, PFKL, SHC3, GLRA3, RMI2, AMPD2, SPRN, PDZRN4, RTP1, DLST, MORN5, SLC22A9, C3, DLGAP2, SNX7, CAMK2A, NWD1, FHL2, MADD, ATP2C2, PTPRO, TMED9, GPR17, TMEM132B, STYK1, CCND2, GUCA1B, PTHLH, GLP2R, AP1S1, NUBPL, DNPEP, GLI1, TSNAXIP1, DNAAF19, ALDH1L1, CCNA1, OLFM4, ANKRD24, CORO1A, DBX2, FBXL17, ADCY2, MYOM2, NPM3, NPY1R, IGFBP2, CCDC3, TTR, DRD1, GPR88, GRIK4, RXFP1, NPFFR2, LIX1, RBM24, TAFA2, EMID1, ZSCAN18, SYNPO, CPNE7, ANGPT1, COL9A1, CTNNA2, TNNT1, ADAMTS19, HBA1, PPP1R42, CFAP251, SOHLH1, NETO1, TCAP, GABRB1, CSGALNACT1, SFRP2, BCL11A, PID1, SOX10, OGFR, GULP1, PPP4R4, TRABD2A, EFHD2, MYB, EPHA3, KCTD16, CLU, GPR26, GOLM1, CEP72, C11orf87, CCK, CCDC85A, B3GNT9, DLX2, CFD, ENSA, CCKBR, TUBB8, RAB6B, RAP1GAP, TFRC, RAB11FIP4, AQP1, KHDRBS3, CPNE6, SYT17, NAV3, GNG2, SLC15A2, CTSH, EPB41L4B, CCN5, PCSK1, MRPL24, REP15, SATB2, SHANK1, AIF1, F12, FOXF2, SLIT1, LHX6, TPPP3, E2F5, WNT7B, C12orf76, RANGAP1, MGAT5B, POLE4, SSTR2, PTPN3, MYBPC1, PLXNA1, MMD, STOX1, MYL5, GPNMB, EGR3, PCDH8, MAPK13, KLK5, PLXNB1, TAFA1, CNTFR, ARHGAP28, PDE2A, ETS2, WDR6, SOX2, RPRML, FLRT2, C1R, CFAP90, COL21A1, TOX, ART3, ERGIC3, USP43, DOC2A, PLAC9, WLS, FGFBP3, SLC35F1, SNAP47, RSPH1, GDA, GRIK3, MYRIP, LAMA1, TYMS, CAMKV, CDKN2C, SORCS2, RAC2, TAF6, MECOM, TRH, AHRR, CDH9, NPTXR, KCNN1, ABHD12B, VIPR1, EDARADD, RGS20, WNT10B, MAPK3, MED24, ARHGEF26, KCNIP3, UBAP1L, HLA-DRA, ICAM5, SDK2, CHRM2, FOS, ARHGEF25, FEZF2, BHLHE22, KLRC1, LTBP4, NMNAT3, STK32C, VIP, IER3, C2orf80, XKR4, MAPK11, SYTL2, PEX11G, CYP26A1, TRIM15, HS3ST4, MERTK, SAP18, PCDH17, MOXD1, LRRC10B, CHD5, KCNH3, CLXN, SOWAHB, SP5, ERF, CD38, CES4A, BAG6, SRP9, FUT9, SLC27A2, CALM1, FBXL16, SPARCL1, SLC4A4, CCN2, CFAP276, UBE2QL1, PDYN, KCNT2, NEUROD6, SOSTDC1, NELL2, KMO, KIF21B, GAST, RAP1GAP2, HPCAL1, AK5, TNNT2, F2R, TSPAN11, SMIM43, OXCT1, ADAMTS9, GHR, LAPTM5, GARIN1B, ATF3, C1QL2, OVOL2, SH3GL1, HTR1A, GPATCH3, PRICKLE2, HPCAL4, STK17B, NMU, LNX1, HBG1, HES5, NUMBL, LRRC8B, RIMBP2, KIF19, ZNF346, CENPB, STK25, NUDT14, KIF17, AMIGO2, UNC13A, PRRC2A, ZNF710, HSD11B1L, WDR86, ADAD2, DPCD, DVL1, MEF2C, ARHGDIG, KLF10, SEMA5A, GPM6A, TP53I11, FXYD6, DIAPH3, PON2, FREM3, TIAM2, RABL6, KCTD4, MEGF8, LRRTM4, FZD8, LHFPL5, NRGN, CD226, DOK6, NPPA, PGBD1, HS3ST2, PPM1N, CRB1, TMEM132D, ARC, TAGLN3, EPHB6, PRKCD, NPTX2, CXCL2, GGTA1, CHN1, OLFML2B, PLCH1, CD6, WIF1, SLCO1C1, TMEM233, CREG2, DUSP2, TRIM41, COL5A3, ADRA1B, FKBP10, DHRS9, CSRNP1, FAM47E, B4GALNT4, DYDC2, CCBE1, CNTN3, ZNF727, STOML1, TSTD1, NISCH, ZBTB16, ATOH7, SCN3B, MCHR2, DDAH1, MGST1, CTXN1, FADS3, LHX2, PTGS2, FAM171B, CHSY3, TDRD9, GABRA5, GPR179, SIX3, GNB4, ATP2B4, RHEBL1, FKBP1A, BMPR1B, ASXL3, LZTS1, PRKCG, ST6GAL2, C3orf80, PITPNM2, IL1B, FAM167A, TRIM22, CBX6, THBS4, KCNF1, ENO1, TLCD1, SORCS3, TMEM9, PNOC, PMVK, PHACTR1, HSD17B6, SNCA, NKAIN4, NCAN, ASB2, CACNG3, PLB1, ARK2C, EMX2, BCR, CRYM, CXCL14, TMPRSS5, NR4A1, PDGFC, RLBP1, PPP6R1, HYCC1, AEBP1, PPL, DUSP26, B9D1, C10orf105, SLC39A12, CENPW, CCDC24, SYPL2, CCN1, TUBA3D, SLC1A3, ENTREP2, FTL, TP53BP2, MOBP, PKDCC, VWCE, CORT, MMP17, IL33, DAGLB, GPR183, ZDHHC23, NR4A3, AGAP3, PDE1A, PRSS35, HTR2A, UPP2, EFNB3, MCHR1, PEX5, SERTM1, LRSAM1, PLTP, NOL4, FBXO41, ADTRP, OPALIN, NOTCH1, ROBO3, SEC24D, LMO7, DPYSL3, CANX, RGS14, PRR7, HAPLN1, NAT16, RBP1, WNT7A, KCNK2, ALAD, PXDN, KCNAB2, DAP, DGAT2, PTPRT, PRKCB, SERPINF1, ANO3, SDHC, AACS, VXN, SAXO4, CDC42EP4, CNIH2, KCNG1, ADAMTS8, DPF1, SLCO1A2, MAST3, DDN, CHTF8, C1orf21, FABP7, KCNS1, SELENBP1, APOE, ITGB4, HOOK2, PLLP, HTR3B, SLC26A11, NTRK2, KCNC2, PCOLCE2, DLGAP1, MAGEF1, TAF15, PRKG1, GLDC, KALRN, DLX1, FOSB, COL12A1, TTYH1, NPTX1, BAIAP2, MEIS3, RAPGEF4, MLC1, OAF, BABAM1, ZFTA, RGS10, BATF3, DLL3, NUDT4, COL24A1, DNAJC5G, SOWAHA, HBQ1, RUNDC3A, ECE1, KCNG3, PTPRR, FAM171A2, DNAH14, SLC13A5, CYP46A1, TSPAN33, CASQ1, SAMD4B, AQP4, SBF1, GRP, ABHD8, PITPNM1, YPEL1, STOM, CD22, DNAJB2, CXADR, HES1, LCE3C, ULK4, LY6H, IFT74, FKBP1B, OLFM1, PTPN5, RSPO2, BCAN, KCNMA1, PCSK5, KIAA1217, UNC5A, TSKU, PI4KA, SRCIN1, B3GALT2, KRT14, SLC25A26, RSPH9, BMP7, PDGFRA, SEMA4A, PNMT, SCN9A, KRT31, GSTM5, IQGAP3, CRH, SERPINA3, TPM3, ERCC2, PCDH20, THEMIS, LAMB3, KHDRBS2, CDKN2D, DNAH5, MAL2, LDAF1, SH2D3C, DZIP1, PER1, ANKRD6, SGSM2, GPR6, RGR, GABRA2, DNAH2, OTX1, LRRC2, KLK7, PLK2, WIPF2, MLIP, SCARA5, MYL3, TESPA1, CREB3L1, IGFBP5, VSTM1, HIF3A, FAM110C, BIRC3, DIO2, PTPRZ1, ABCC12, CRB2, CDH10, GXYLT2, CALM3, CLPTM1, CACNB3, ELFN2, SLC25A48, RAPGEF3, FUZ, KCTD15, BAP1, L3MBTL4, LOXL1, IGSF21, OTUB2, DNAH7, TAC3, RIN1, PTP4A2, DUSP6, MYO16, FTH1, NEURL4, PLSCR4, SMAD3, RAB27B, TCF15, PAPLN, MAPT, TMEM235, DGKB, GRIA1, PPP1R1B, TAC1, EMP1, FAM131A, LMO3, NTSR1, C1orf115, DENND3, APLNR, UBE2M, ANKRD33B, RANBP3L, KRT86, CSF1R, HRK, SNAP25, R3HDM1, LDB2, IL17RD, SLC7A11, EEF2, GPT2, FGFR3, CRHBP, FXYD7, MT1A, KLHDC4, EXTL1, SST, RASAL1, SLC17A7, FBXO40, GRIN3A, PPP1R26, ITM2C, NGEF, NEURL1B, SYT16, ACTG1, KIF5A, SYT5, ADD3, ADAP1, ARHGAP32, ID2, HBB, CHST1, LRRC56, CBLN2, GJA1, RND1, GABRG1, CYB5R2, SLN, EFCAB6, NNAT, RGS1, AKAP5, TBR1, IL12RB2, IL34, PKD2L1, ADORA2B, PRDM16, ATRNL1, ARRDC2, CD163L1, SPON1, COL23A1, TYRP1, CDH4, GPRIN1, ACY3, XYLT1, CDKL1, SNTA1, ZBBX, DTNBP1, TMED1, DDAH2, ARHGAP33, TTC9B, PPM1M, CH25H, HTR1F, RPS3A, PTGIS, DCTD, ST3GAL1, P2RY12, MSANTD1, NELL1, TRIM17, ANXA1, GAS7, FARP1, ANKRD30B, TEKT2, PLEKHH2, GJB6, EPHA10, LSP1, FAM81A, PKIG, KLHL22, CHRM1, TRIM36, STX1A, TMEM132A, MED16, ERC2, STON2, MATK, OAS1, MDFIC, AMDHD2, GFPT2, ENC1, CMTM5, IGFN1, KCNQ5, TMEM205, RGMA, RASL11B, SEMA3A, THRA, PPP1R37, SMOC1, BRPF3, RBP4, BAIAP3, CHCHD6, PSD, MTCH1, KRT17, CDK10, KIFC2, BCL11B, PACRG, MAP2K1, SOX6, IGSF11, ARHGEF4, AAMP, PYDC1, HGF, RGS22, FBXW9, KLRC3, SLC30A3, SLC1A2, FAM107A, GTF2H4, TMEM59L, NKAIN3, ST6GALNAC6, KCNB2, MARCO, TMEM52, SPON2, SOX9, KCNJ9, NCS1, RHCG, TGFB3, TMEM74B, HOPX, NTN4, SLA, DPP10, SYT10, PDXP, MAPK12, ZMYND10, LOXL3, MICA, CHRM3, CDH13, PHGDH, OR52K2, KIF6, RHPN1, GALNTL5, NDN, RDX, EHBP1L1, B3GAT1, NR2E1, KCNJ4, PACSIN1, RGS4, PPM1F, TMEM54, ZNF831, PGM2L1, HSPB3, ISLR2, PDLIM3, THRB, COL9A3, STEAP1, MARCKS, AKT2, OR14I1, B3GNT4, CABP1, C1QL3, CPLX3, CAPG, SLAMF7, PTER, FOXG1, KLHDC8B, DDX54, CNR1, MRTFB, TMEM158, INPPL1, PLEKHA2, TG, SEMA5B, SGSM3, CELF3, KCNH7, SSTR1, PAMR1, MGLL, DHCR7, SLC25A18, LMO4, MORN3, GABRA4, NUDT2, PRODH, NGB, KCNN3, NPY, HTR4, CPNE5, ITPKA, RAB34, PLAAT4, HRH1, RPRM, STMN1, SLC26A4, NEUROD2, OCA2, VWA3A, CRLF1, BAIAP2L2, SHISA9, TSHZ3, C2CD4C, TC2N, PTGER3, FAS, SARDH, GFAP, SULF1, CYS1, OSTN, HPR, KCNV1, SH3RF3

Column: 41467_2022_32383_MOESM4_ESM.xlsx-LOC_related_genes-gene_symbol
Caption: extracted genes with enhanced expression in the BG region (see “Methods” and Supplementary Data **1**)  Supplementary Data 1
Genes (983): DAPK3, LY6D, FGF18, RND1, KCNH3, CHST1, CORT, CYP26A1, PRDM8, MGLL, WSCD2, PRMT8, STAC2, CCDC3, HIVEP2, ERC2, RAB40C, MAP2K1, PRKCB, SYDE2, TSPAN1, BASP1, DEPDC5, BHLHE40, SLC26A4, ETV6, CNTN5, NTRK2, PRICKLE1, BRPF3, PCDH8, SRGAP3, SEMA4F, MATK, ACTL6B, UNC13A, PEX5L, TFR2, GAST, NPY, PCDHGC5, SLC17A7, RBBP4, MBLAC1, GRIP1, FGF12, IRS1, STX1A, AMPH, GRIN2A, SORCS3, GPR6, ADAD2, ADRB1, PRKAR2B, PVALB, NNMT, OR52K2, LRTM2, FBXO40, FOSB, JOSD1, AP4S1, NPFFR2, PNMA2, MYBPHL, ZNF365, ARID5B, MAEL, MMP17, RNF157, TRPM2, CD163L1, LDB2, SNTG1, CITED2, IER5L, RTN4RL1, RORB, KCNT1, HTATIP2, PTGR3, KLK7, TRHDE, PPL, RELL2, FBXO32, GNB5, LRRC8B, TNNT2, MICA, GRIA2, CTNNAL1, ARL9, PASK, MLXIPL, FBXW7, NRG3, PIF1, OPN3, TBR1, CHRD, SLC39A14, CDC6, RGS7, SLC22A9, CAMKK1, B3GALT2, DNAJC5G, PCSK1, MCHR1, FNDC4, LRRC14, SLIT2, UBE2QL1, SHANK1, LYRM7, STAT6, NECAB3, GABRA2, BICC1, KCNH1, CTSK, CCND2, SYCP2, PVR, GUCA1B, GLP2R, ZNF697, SYT1, RTN4R, ADAMTS8, RBM24, PLK2, LTK, PLA2G4A, PSMG3, CRHBP, SHC3, OLR1, SOSTDC1, RASD1, GRID1, SEMA3A, SLC29A1, ANKS1B, CAP2, TRIM49, HS3ST2, PNLDC1, PTTG2, DGAT2, LINGO2, CHD5, CACNG3, ATP2B2, ITPR1, SYNPO, VSTM2A, ARC, KDELR3, LRFN5, SOHLH1, ARHGEF4, CCNI, BMERB1, LRRC20, GFPT2, MTUS2, NEUROD6, NMNAT2, MADCAM1, HTR2A, TMEM132D, COPS7A, CDKN2C, AACS, EHD3, RASL11B, NPPA, BCL11A, SERTAD4, SLC24A4, KALRN, GARIN5A, RAB11FIP4, USP43, KHDRBS2, KATNB1, OPCML, GABBR2, ARF3, FHL2, LRRTM4, KHDRBS3, ALDH1A3, CNNM1, SV2B, SYTL2, ZNF496, NPY5R, SIRT4, ZNF831, FBXL20, CAMK2N1, KRT14, IPCEF1, IGFBP2, CPNE5, ASGR2, CADPS2, PKIG, EFNA3, HTR5A, MOXD1, PI4KA, PLEKHA1, RIMS3, SPAG16, COL5A1, CAMKV, SCRT1, SETBP1, ANO3, MEF2C, PNKD, ANO5, INSM2, PNOC, RGS12, PRDM2, SCN3B, NAGPA, CCKBR, APBA2, LHX6, SATB1, CX3CL1, HOXD9, ISLR2, PDP1, SATB2, CHRNA7, DAGLA, HTR4, RPRM, SYT16, ST3GAL1, CHRM2, ATP4A, TPBG, SUSD5, BTBD8, PPP3R1, SFRP2, TCHH, KCNA3, TSHZ2, BAP1, HIVEP1, STARD13, FBXL17, NOS2, FOSL2, SEMA7A, BAIAP2, FLRT2, SST, LINGO1, DOC2A, PHACTR1, ATP1A1, IPO5, ADRA1D, BSN, RASAL2, ACTN4, BHLHE22, KCNT2, CEP152, FAM78A, NFIX, PTGS2, SLC8A2, DMKN, LYRM4, RTN2, HTR1F, BMPER, KCNA1, SPTSSB, MICAL2, DPF1, WIPF2, KIFC2, IGFBP3, GDA, LRRC7, SLC6A7, NRGN, RTKN2, L3MBTL3, DUSP19, HCN1, PRPF19, TIPE3, ADCY2, TTC9B, GABRA1, SNCB, SLC35F3, KCNC1, TNF, UNC5A, NFIC, NIPAL2, FCRLB, ENTREP2, GLCCI1, ATP2B1, NUAK1, SNAP25, ZDHHC23, RANGAP1, PDZRN4, NEURL3, CAMTA2, DENND3, ARHGEF12, PPFIBP1, CYP26B1, HRK, PPARGC1A, FILIP1, TOX, HLF, GABRA4, AKAP5, MPPED1, CHRM1, VSNL1, CRTAC1, IER5, MAGI3, SH2D3C, EPB41, BTC, PITPNM2, EGFL7, KIAA1671, CAMK1D, SPINK2, NPM2, KIAA1143, RHEBL1, ADAM11, CASQ1, LUZP1, FAM162B, RASAL1, PDE4A, MAPK13, CACNG6, STYK1, CAMKK2, TSHZ3, RHO, FAM20A, SLC38A10, ACAN, KLHDC3, FBXL16, IL6R, DRD1, FAP, IL12RB2, CNN1, EPHA3, SLC4A10, FEZF2, SDR16C5, C1orf216, SMYD2, CCDC57, CBLN4, QRFPR, C1orf115, TUBA4A, RARB, DDN, MET, ID2, SYCE1, DGKB, NR1D1, RXFP1, OPALIN, PLEKHM2, TTC21B, BMP8B, UNC5D, ACTR1B, ARHGAP26, KCNIP3, EGR3, FGF9, MAST3, PAK1, SLC17A6, FLRT3, MAST4, NPAS2, SAE1, CACNB4, HRH2, HSPB3, RHPN1, NCALD, GALR1, KCNMA1, EPHB6, RGS4, PLXNA2, PHLDA2, ABCA6, OR2L3, AADAT, R3HDM1, SEC24D, DCBLD1, CHI3L1, EMX1, OSBPL1A, GFRA2, KIAA1217, PRKCE, SSX2IP, ISLR, MAN1C1, MYH7B, CTNNA2, MDGA2, NEGR1, MYO15A, RAPGEF5, STARD5, SLITRK5, IGF1, PLCB1, BID, NPTXR, SLC12A8, TRIM14, SLC30A3, ABCC8, STEAP1, TAFA2, DAPK1, DUSP2, CHML, CA7, PCDH7, TYRP1, TIAM2, CABP1, ZMYND8, BMAL2, TTBK1, NT5M, USP54, KCNQ5, ITPKA, KCNJ11, STEAP2, SLC22A10, H4C1, TNFRSF25, SERPINI1, TMEM81, ST6GAL2, OCA2, FOXP2, CACNA1I, TRERF1, ST3GAL3, LRRK1, RPRML, LRRC38, DNAI7, DNAAF19, CPNE4, IGSF21, SORCS1, TANC2, C11orf87, ASB2, SECTM1, GPLD1, MAP1A, VIP, SPTBN5, LIN28B, COL5A2, TTC39C, SLC39A10, MEI1, EPHX4, NPTX2, PSD, CNIH3, TLCD4, SEC14L5, B4GALT4, TSPAN14, DPP10, MGAT5B, NELL2, FRAS1, PPP1R14C, NHSL3, KRR1, ABLIM2, PLXND1, XKR9, LZTFL1, LYSMD4, IL1RAP, TPST2, COL12A1, PPP3R2, PRSS16, DLGAP1, MYO1B, GPR161, CBLN2, FBXO41, ST6GALNAC5, LNX1, RAD50, CRYM, NPTX1, SPARCL1, DAGLB, CA11, CHRM3, ESM1, CDH9, ZNF385B, VWA3A, BEND5, PDE8B, EGR4, AP1S1, DLX2, TESC, SORL1, BCL11B, UBE3B, ACVR1C, TOLLIP, XIRP1, CYRIA, PDE2A, SERPINF1, ITGA2B, ARHGEF2, AGBL4, RHOBTB2, DGKI, GRIN2B, ETS2, ADCY1, TAGLN3, HAPLN4, HOMER1, DIRAS1, PPME1, TOP3A, GSDMB, EPB41L4B, NTNG2, PIK3R1, ANKRD33B, SBNO2, PTPN3, TLX2, FAR2, NAALAD2, DPY19L2, CACNA1A, SPRED2, TCF4, CCK, HELB, GRIN1, KCNAB3, FBXO16, ART3, CHSY3, GABRG3, ZMAT4, RASL10A, SNPH, CARTPT, HRH1, KCNH4, CRH, SLC45A4, ICAM5, ANKRD24, PDE10A, NMU, PRB1, NGEF, SLN, NDFIP2, METTL9, COL19A1, OSTN, HR, SLITRK1, AIFM3, MAPK10, C1RL, MRTFB, VILL, LCN15, KCNH7, CRYBB1, RASGRF2, ZBTB16, EFNA5, CDH13, KCNN1, SLIT1, SLC16A7, PTPRO, MAPT, LRRK2, RASD2, MLLT6, ZFYVE9, WFDC2, KCNC2, FBLN7, TC2N, ULBP2, ELAVL4, CPNE9, CDKL1, COX7A1, MCF2L2, PREP, KCNJ3, PKNOX2, PAPSS2, ZYX, SHD, LMO7, ZNF214, MAP3K9, LRATD1, DYNC2I1, CNTNAP5, KCNJ6, RGS6, CDC42EP3, SH3GL2, PRH2, CAMK1, TNNC2, HECA, DLGAP2, OPRL1, TSNARE1, KNG1, HERC6, RNF123, FXYD6, KCNF1, CALML3, DUS1L, ASXL3, LRRC55, FOXH1, SCN1B, LAMB3, PXDN, NTN4, SCN1A, GAS7, RFPL3, GPR26, TRIM9, COL13A1, AEBP2, CIDEC, NLRP3, SPEF2, SNTB2, DLX1, IQGAP3, LMO3, STAMBPL1, ITGB2, ARL4A, HOOK2, CBX6, HES6, KCNV1, NPY2R, LAG3, NRSN1, CREG2, THRB, SYN3, VAMP1, GUCA2B, PTTG1, NEDD9, TIPE1, NPAS1, KRT17, NETO1, FUT9, NEFM, KCNJ9, EFHD2, ITGA9, CIDEA, CAMK1G, SLC35F1, COL24A1, IL7R, LHX2, POPDC3, KLF10, GAD1, CCN1, KCNAB2, KITLG, CHGA, CPLX1, KMO, NPHP4, CACNG8, CELSR2, EPN3, DNM1, EIF5A2, CACNA1C, FAM3C, CIT, ZNF48, LRRC4, CACNB3, OR2L8, PTK2B, SAMD12, N4BP2L1, ATCAY, IQSEC1, UNC13B, CDH22, EPHA4, LRRTM3, OSBPL10, BMAL1, SYT7, RFPL1, GABRB2, CTDSP1, NECAB1, KCNIP2, KCNA2, MCHR2, PPP3CA, SPRN, NRN1, SLC44A5, EXTL1, TAFA1, KCNQ2, KIF5A, ECM1, LIF, NPR3, HS3ST4, LRFN2, PRELID2, RSPO2, INF2, SH2D5, TAC3, HS6ST3, NAPEPLD, FMN1, FAM89B, KCNB2, OLFM1, COL9A3, NEURL4, SEMA5B, CORO6, FSTL4, ELL2, MAFB, LOXHD1, HOPX, ASPNAT, CALHM1, GNA14, RFTN1, FOXP1, VWC2L, STX19, RHBDL3, ANKRD34A, SCAI, ACOT4, DCLK1, PLXNA4, HSD11B1, KCNJ4, TM7SF3, FAM81A, MAP3K13, GCNT4, KCNS1, SMIM43, P2RX6, CSGALNACT1, EGR1, MYT1L, NLK, DGKA, ARK2C, AGRN, CUX2, STAT4, ZNF184, HAPLN1, LZTS1, ATP8B1, VIPR1, PLEKHA2, SYNPO2, PLAGL1, FXYD7, CPNE8, GLIS1, ARHGAP9, SIRT5, KLF9, DIRAS2, ALX3, PLXDC1, CSMD1, FES, CAMK2G, NEFL, AK5, MYSM1, OGFR, CHN1, THBS3, FSCN1, SLC24A2, NARF, EPHA5, GALNTL5, PTGIS, SLCO2A1, IFFO1, LMO4, OSBPL3, CDCA5, CNTNAP2, FAM153A, RPH3A, SLC25A37, ACTN1, THEMIS, TMEM132B, SLC25A44, TRAM2, PTPN5, ATXN7L3, GABRD, ZNF346, NICN1, C2orf80, MYOM2, OR14I1, ENC1, KCNG3, CCNO, CEP72, RAD51AP2, SCN2B, PELI3, NELL1, KCNS2, ZBBX, TAF6, MPP7, TDRD1, POU6F2, B3GNT4, CLSTN2, KCTD16, NEUROD2, MOGAT1, ABHD8, PPFIA4, OXR1, FSD1, PKD2L1, EML6, HSD11B1L, EEF2, KCNH5, GCC2, PHYHIP, RTN1, PTPRT, STMN1, VSTM1, SPATA2, MYO5B, TAMALIN, STRBP, ACTN2, DBNDD1, KCNJ8, PRKAR1B, KCTD1, ABCC12, HECW1, MKX, BAIAP2L2, EIF4E1B, CXCL14, KCNC3, CHAF1A, PER1, ZNF727, SCN8A, MFGE8, MOGAT2, PDIA5, ADPRHL1, PDZRN3, KCNB1, NEUROD1, ANXA11, TSPYL1, CRLF1, CDH12, MAL2, NTNG1, LCE3C, GPR22, MBP, SLC38A11, EGR2, SVOP, GALNT9, ABTB1, CACNA2D3, OVOL2, PRPH2, ATRNL1, SYT5, VIPR2, EHBP1L1, KIF17, HTR3B, SYNGR1, FAM131A, RCN3, IFFO2, CAMK2A
